Gene lists read by software from the paper's tables and supplementary files (Rummagene). Names were converted to human gene symbols, whatever the organism studied; row order is not kept.

Genes (8): CAGE1, DDX43, SYCP1, SAGE1, MAGEC1, ADAM2, BRDT, MAGEC2
Column: Table_1.docx-1-CT
Caption: measure the collective transcendence variable. The items used in the study are presented in **Supplementary Annex 1**  Click here for additional data file

Paper: PMC8988189
